Gene lists read by software from the paper's tables and supplementary files (Rummagene). Names were converted to human gene symbols, whatever the organism studied; row order is not kept.

Genes (13): ACE2, ADAMTS13, ADM, AGRP, AMBP, ANGPT1, CA5A, CCL17, CCL3, CD4, CD40LG, CD84, NPPB
Column: ehae658_supplementary_data.pdf-2-Unnamed_0

Genes (14): ALCAM, ANPEP, AXL, AZU1, BLM, CASP3, CCL15, CCL16, CCL22, CCL24, CD163, CD93, CDH5, CHI3L1
Column: ehae658_supplementary_data.pdf-2-Unnamed_1

Genes (14): ADGRE2, ADGRG2, AHCY, ANGPT2, ANGPTL1, ANGPTL7, ANXA11, ANXA4, APLP1, ARG1, CD79B, CDH2, DDC, GHRL
Column: ehae658_supplementary_data.pdf-2-Unnamed_2

Genes (9): CTRC, CTSL, CXCL1, DCN, DECR1, FABP2, FGF21, GDF2, GLO1
Column: ehae658_supplementary_data.pdf-3-CEACAM8

Genes (13): CNTN1, COL1A1, CPA1, CPB1, CSTB, CTSD, CTSZ, CXCL16, DLK1, EGFR, EPHB4, FABP4, FAS
Column: ehae658_supplementary_data.pdf-3-CHIT1

Genes (16): APEX1, CA13, CCDC80, CD2AP, CHRDL2, CLEC5A, CLMP, CLSTN2, CLUL1, COMT, CRKL, CTSO, DAB2, DIABLO, DPP7, QDPR
Column: ehae658_supplementary_data.pdf-3-CDHR5

Genes (10): HMOX1, IDUA, IL16, IL17D, IL18, IL1RN, IL27, IL36R, IL4R, IL6
Column: ehae658_supplementary_data.pdf-4-HAOX1

Genes (11): GRN, ICAM2, IGFBP1, IGFBP7, IL17RA, IL1R1, IL1R2, IL2RA, IL6R, ITGB2, KLK6
Column: ehae658_supplementary_data.pdf-4-GDF15

Genes (14): ENO2, ENPP7, FBP1, FCRL1, GAL, GLRX, GRAP2, HDGF, IGFBPL1, ITGB7, KLK10, KYAT1, RNASE3, ROR1
Column: ehae658_supplementary_data.pdf-4-ENTPD5

Genes (11): HAVCR1, IKBKG, LEP, LPL, MARCO, MERTK, MMP12, MMP7, PAPPA, PARP1, PDCD1LG2
Column: ehae658_supplementary_data.pdf-5-ITGB1BP2

Genes (11): CCL2, LTBR, MB, MEPE, MMP2, MMP3, MMP9, MPO, PCSK9, SPP1, TNFRSF11B
Column: ehae658_supplementary_data.pdf-5-LDL_receptor

Genes (14): ACP6, FKBP4, LILRA5, LRIG1, LRP11, MCFD2, MEP1B, METRNL, NADK, NECTIN2, NOMO1, NPDC1, NPTXR, PILRB
Column: ehae658_supplementary_data.pdf-5-BAG6

Genes (12): KITLG, PRELP, PRSS27, PRSS8, PTX3, REN, SELPLG, SERPINA12, SLAMF7, SOD2, SORT1, SPON2
Column: ehae658_supplementary_data.pdf-6-PGF

Genes (11): HSPG2, PGLYRP1, PI3, PON3, PRTN3, RARRES2, RETN, SCGB3A2, SELE, SELP, SPON1
Column: ehae658_supplementary_data.pdf-6-PECAM-1

Genes (14): ALDH1A1, CTSH, FAM3C, NQO2, PPP1R2, REG4, RTN4R, S100P, SEMA3F, SERPINB6, SERPINB8, SIGLEC7, SOST, SSC4D
Column: ehae658_supplementary_data.pdf-6-PAG1

Genes (13): STK4, TEK, TF, TGM2, THBS2, THPO, TNFRSF10A, TNFRSF10B, TNFRSF11A, TNFRSF13B, VEGFD, VSIG2, XCL1
Column: ehae658_supplementary_data.pdf-7-SRC

Genes (10): PLAUR, TFPI, TIMP4, TNFRSF10C, TNFRSF14, TNFRSF1A, TNFRSF1B, TNFSF13B, TREML2, TRRAP
Column: ehae658_supplementary_data.pdf-7-TFF3

Genes (14): CANT1, CD1C, SDC4, SNAP23, SUMF2, TFF2, THOP1, TINAGL1, TSHB, TXNDC5, TYMP, TYRO3, USP8, VCAN
Column: ehae658_supplementary_data.pdf-7-CD164

Genes (22): CCL15, CD1C, CHI3L1, CLEC5A, CXCL16, FAM3C, GDF15, IGFBP1, LILRA5, MMP12, MMP3, PGF, PLAUR, PRSS8, RARRES2, TFPI, TIMP4, TNFRSF10A, TNFRSF10B, TNFRSF14, TRRAP, VSIG2
Column: ehae658_supplementary_data.pdf-10-SELP

Genes (7): ACP5, FST, LGALS4, MMP3, PLAUR, TFRC, TNFRSF10B
Column: ehae658_supplementary_data.pdf-10-Unnamed_0

Genes (17): ADM, CCL15, CD1C, CLEC5A, CTSD, CTSZ, CXCL16, HAVCR1, PGF, PRSS8, REG4, REN, SELP, SPP1, TNFRSF10A, TNFRSF11B, TNFRSF1B
Column: ehae658_supplementary_data.pdf-11-TNF-R1

Genes (5): HAVCR1, LGALS9, SPP1, TNFRSF11B, TNFRSF1B
Column: ehae658_supplementary_data.pdf-11-TNFRSF1A

Genes (22): ADM, AMBP, CHI3L1, CTSL, CTSZ, GDF15, HAVCR1, IGFBP1, IL6, METRNL, MMP3, PGF, PLAUR, PRSS8, RARRES2, REN, TFPI, TNFRSF10A, TNFRSF11A, TNFRSF11B, TNFRSF1A, VSIG2
Column: ehae658_supplementary_data.pdf-14-Protein

Genes (17): CCL15, CD1C, CLEC5A, CXCL16, FAM3C, LILRA5, MMP12, NPDC1, REG4, SELP, SPP1, TFF3, TIMP4, TNFRSF10B, TNFRSF14, TNFRSF1B, TRRAP
Column: ehae658_supplementary_data.pdf-15-CTSD

Genes (18): ADM, AMBP, CHI3L1, GDF15, HAVCR1, IGFBP1, IL6, METRNL, MMP3, PGF, PRSS8, RARRES2, TFPI, TNFRSF10A, TNFRSF11A, TNFRSF11B, TNFRSF1A, VSIG2
Column: ehae658_supplementary_data.pdf-16-Protein

Genes (15): CCL15, CD1C, CLEC5A, CTSD, CTSZ, CXCL16, FAM3C, LILRA5, MMP12, NPDC1, REG4, SELP, TFF3, TIMP4, TNFRSF14
Column: ehae658_supplementary_data.pdf-17-REN

Genes (11): CCL15, CXCL16, EPHB4, GDF15, IGFBP7, IL1R1, MMP2, MMP3, PLAUR, REG4, TNFRSF14
Column: ehae658_supplementary_data.pdf-18-Protein; ehae658_supplementary_data.pdf-19-Protein

Genes (9): CCL15, CLEC5A, CTSD, CTSZ, CXCL16, FAM3C, LILRA5, MMP12, TNFRSF14
Column: ehae658_supplementary_data.pdf-22-Unnamed_1

Genes (6): CD1C, REG4, SELP, TIMP4, TNFRSF10B, TNFRSF1B
Column: ehae658_supplementary_data.pdf-23-Unnamed_1

Genes (26): ADM, CCL15, CHI3L1, CLEC5A, CTSL, GDF15, HAVCR1, IGFBP1, IL6, MMP12, NPDC1, PGF, PLAUR, PRSS8, REG4, SPP1, TFF3, TIMP4, TNFRSF10A, TNFRSF10B, TNFRSF11A, TNFRSF11B, TNFRSF14, TNFRSF1A, TNFRSF1B, VSIG2
Column: ehae658_supplementary_data.pdf-24-Protein

Genes (13): AMBP, CD1C, CTSD, CTSZ, CXCL16, FAM3C, LILRA5, MMP3, RARRES2, REN, SELP, TFPI, TRRAP
Column: ehae658_supplementary_data.pdf-25-METRNL

Paper: PMC11560279
